Source: Rummagene, which extracts columns of genes from supplementary tables. Genes are given as human symbols even where the study used another organism, and not in the table's order.

Genes (5): DENND1B, DNAJC6, RBM23, SWT1, UHRF2
Column: fgene-13-825443.nxml--Gene
Caption: involve in multiple pathways. The feature description of 5 age-associated circRNAs is listed in **Table 1**  Final circRNA markers for the age prediction models. Description of their features, originated gene name, and tendency during agingDENND1BUHRF2DNAJC6RBM23SWT1

Paper: PMC8858837
